Paper: PMC11865240
Gene lists read by software from the paper's tables and supplementary files (Rummagene). Names were converted to human gene symbols, whatever the organism studied; row order is not kept.

Column: fphar-16-1526495.nxml-TABLE_1-Symbol
Genes (11): GAPDH, TGFBR3, HMGCR, SPP1, SMAD4, RBL1, CDKN1A, FN1, POSTN, TNC, THBS1

Column: Table1.xlsx-RG_GOI-CDKN
Genes (9): HMGCR, SPP1, SMAD4, THBS1, TNC, FN1, POSTN, ACTA1, GAPDH
